Paper: PMC10203276
Source: Rummagene, which extracts columns of genes from supplementary tables. Genes are given as human symbols even where the study used another organism, and not in the table's order.

Column: mmc17.xlsx-Sheet1-Unnamed_3
Caption: expression upon OTX1 knockdown was the “regulation of cholesterol biosynthetic process” module (module 82; **Table S16**)  Table S16. K562 ChIP-seq and Perturb-seq, related to Figure 6
Genes (11): ACSL3, AGPAT2, AMFR, CYB5B, LPIN1, MBTPS1, SCAP, SCD, SPRING1, SREBF1, TMEM41A

Column: mmc17.xlsx-Sheet1-Unnamed_4
Caption: expression upon OTX1 knockdown was the “regulation of cholesterol biosynthetic process” module (module 82; **Table S16**)  Table S16. K562 ChIP-seq and Perturb-seq, related to Figure 6
Genes (75): ABCE1, ALG2, CDC26, EIF3F, FAU, GLE1, HSPA5, HSPE1, IARS1, MAD2L1, NOL8, NUP214, PRPF4, RPL10A, RPL11, RPL12, RPL13, RPL13A, RPL14, RPL15, RPL17, RPL18, RPL18A, RPL19, RPL23, RPL23A, RPL24, RPL26, RPL27, RPL27A, RPL3, RPL30, RPL31, RPL32, RPL34, RPL35, RPL35A, RPL36, RPL37, RPL4, RPL5, RPL6, RPL7, RPL7A, RPL9, RPLP0, RPLP1, RPLP2, RPS11, RPS13, RPS14, RPS15, RPS15A, RPS16, RPS17, RPS19, RPS2, RPS20, RPS23, RPS24, RPS27A, RPS29, RPS3, RPS3A, RPS6, RPS7, RPS8, RPS9, RSL24D1, SEC16A, SPOUT1, SURF6, TXN, UBA52, WDR43

Column: mmc22.xlsx-Sheet1-Supplemental_Table_21_Individual_gRNA_oligos_Related_to_Figure_1
Caption: See **Table S21**  Table S21. Individual gRNA oligos, related to Figure 1
Genes (30): ACAD11, ATP13A1, ATP6V1G2, CNPY2, CSK, DDX28, DEF6, DENND4C, DNAJB11, DR1, GBA1, HNF1A, HYOU1, INTS1, KLHDC3, LDLR, MYLIP, OST4, OTX2, PPP2R1A, PREB, RAB10, RBM14, SLC35B1, SLC39A3, SLC39A7, SOD1, STT3A, TEN1, YTHDC1

Column: mmc13.xlsx-Sheet1-Supplemental_Table_12_Cox_proportional_hazard_regression_results_Related_to_Figure_4
Caption: in LDLR (HR = 1.28 [1.16, 1.42], p = 2.29 × 10−6) (Figure S4H; **Table S12**)  Table S12. Cox proportional hazard regression results, related to Figure 4
Genes (21): ABCA1, ABCG5, APOE, DENND4A, DENND4C, EPHA2, HNF1A, IGF2R, LDLR, MYLIP, OTX2, PCSK9, PREB, RAB10, RABIF, RRBP1, SETD1A, SNAPC4, SPAG5, ZEB1, ZNF287

Column: mmc20.xlsx-Sheet1-Unnamed_1
Caption: All oligonucleotide libraries (Tables S17, S18, **S19**)  Table S19. CRISPR-KO Library 3 gRNA information, related to Figure 1
Genes (1798): ADAMTS17, ADAMTS19, ADAR, ADGRA1, ADNP, ADNP2, AEBP2, AFF1, AFF3, AFF4, AHCTF1, AHDC1, AHR, AIRE, AKAP8, AKAP8L, AKNA, ALX1, ALX3, ALX4, ANAPC2, ANKZF1, AP5Z1, APTX, AR, ARGFX, ARHGAP35, ARID2, ARID3A, ARID5B, ARNT, ARNT2, ARX, ASCL1, ASCL2, ASCL3, ASCL4, ASH1L, ATF1, ATF2, ATF3, ATF4, ATF5, ATF6, ATF6B, ATF7, ATMIN, ATOH1, ATOH7, ATOH8, ATXN7, BACC1, BACH1, BACH2, BARHL1, BARHL2, BARX1, BARX2, BATF, BATF2, BATF3, BAZ2A, BAZ2B, BBX, BCL11A, BCL11B, BCL6, BCL6B, BCLAF1, BDP1, BHLHA15, BHLHE23, BHLHE40, BHLHE41, BMAL1, BMAL2, BMP2, BNC1, BNC2, BOD1L1, BOLA1, BOLA3, BPNT1, BRD9, BRPF1, BSX, CAMTA1, CAMTA2, CARHSP1, CASZ1, CBFB, CBLL1, CBLL2, CBX2, CCDC71, CD36, CDC5L, CDX1, CDX2, CDX4, CEBPA, CEBPB, CEBPE, CEBPG, CEBPZ, CENPB, CENPT, CERS2, CERS3, CERS4, CERS5, CERS6, CHAMP1, CHD1, CHD2, CHD6, CHD7, CHD9, CHRAC1, CIC, CIZ1, CLOCK, COPS2, COPS3, COPS4, CPSF4, CPSF4L, CPXCR1, CRAMP1, CREB1, CREB3, CREB3L1, CREB3L2, CREB3L3, CREB3L4, CREB5, CREBL2, CREBRF, CREBZF, CREM, CRX, CSDC2, CSDE1, CTCF, CTCFL, CUL1, CUL2, CUL3, CUL4A, CUL4B, CUL5, CUX1, CUX2, CXXC1, DACH1, DACH2, DBP, DBX1, DBX2, DDIT3, DEAF1, DEK, DEPDC1, DEPDC1B, DEPDC4, DEPDC5, DEPDC7, DEPTOR, DHX34, DHX57, DISP3, DLX1, DLX2, DLX3, DLX4, DLX5, DLX6, DMAP1, DMBX1, DMC1, DMRT1, DMRT2, DMRT3, DMRTA1, DMRTA2, DMRTB1, DMRTC2, DMTF1, DNAAF9, DNAJC1, DNAJC2, DNAJC21, DOT1L, DPF1, DPF2, DPF3, DPRX, DR1, DRAP1, DRGX, DSP, DUS3L, DUSP12, DUXA, DVL1, DVL2, DVL3, DZIP1, DZIP1L, E2F1, E2F2, E2F3, E2F4, E2F5, E2F6, E2F7, E2F8, E4F1, EBF1, EBF3, EBF4, EDF1, EEA1, EGR1, EGR2, EGR3, EGR4, EHF, EIF3K, ELF1, ELF2, ELF3, ELF4, ELF5, ELK1, ELK3, ELK4, EMX1, EMX2, EN1, EN2, EOMES, EP400, EPAS1, ERF, ERG, ESR1, ESR2, ESRRA, ESRRB, ESRRG, ESX1, ETS1, ETS2, ETV1, ETV2, ETV3, ETV3L, ETV4, ETV5, ETV6, ETV7, EVX1, EVX2, EWSR1, EXOC2, EZH1, EZH2, FAM170A, FAM171B, FARSA, FARSB, FBN1, FBXO41, FERD3L, FEV, FEZF1, FEZF2, FGD1, FIGLA, FIZ1, FLI1, FMNL2, FOS, FOSB, FOSL1, FOSL2, FOXA1, FOXA2, FOXA3, FOXB1, FOXB2, FOXC1, FOXC2, FOXD2, FOXD3, FOXD4, FOXD4L1, FOXD4L3, FOXD4L5, FOXD4L6, FOXE1, FOXE3, FOXF1, FOXF2, FOXG1, FOXH1, FOXI1, FOXI2, FOXJ1, FOXJ2, FOXJ3, FOXK1, FOXK2, FOXL1, FOXL2, FOXM1, FOXN1, FOXN2, FOXN3, FOXN4, FOXO1, FOXO3, FOXO4, FOXO6, FOXP1, FOXP2, FOXP3, FOXP4, FOXQ1, FOXR1, FOXR2, FOXS1, GABPA, GABPB1, GATA1, GATA2, GATA3, GATA4, GATA5, GATA6, GATAD1, GATAD2A, GATAD2B, GBX1, GBX2, GCM1, GCM2, GFI1, GFI1B, GLI1, GLI2, GLI3, GLIS1, GLIS2, GLIS3, GMEB1, GMEB2, GON4L, GPATCH8, GPR155, GRHL1, GRHL2, GRHL3, GRM6, GSC, GSC2, GSX1, GSX2, GTF2E2, GTF2F1, GTF2F2, GTF2H2, GTF2IRD2, GTF2IRD2B, GTF3A, GZF1, H1-0, H1-1, H1-10, H1-2, H1-3, H1-4, H1-5, H1-6, H1-8, HAND1, HAND2, HBP1, HDX, HELT, HELZ, HES1, HES2, HES3, HES4, HES5, HES6, HES7, HESX1, HEY1, HEY2, HEYL, HHEX, HIC1, HIC2, HIF1A, HIF3A, HINFP, HIVEP1, HIVEP2, HIVEP3, HLA-DQB1, HLA-DQB2, HLF, HLX, HMBOX1, HMG20A, HMG20B, HMGA1, HMGA2, HMGB1, HMGB2, HMGB3, HMGB4, HMGXB4, HMX1, HMX2, HMX3, HNF1A, HNF1B, HNF4A, HNF4G, HOMEZ, HOPX, HOXA1, HOXA10, HOXA11, HOXA13, HOXA2, HOXA3, HOXA4, HOXA5, HOXA6, HOXA7, HOXA9, HOXB1, HOXB13, HOXB2, HOXB3, HOXB4, HOXB5, HOXB6, HOXB7, HOXB8, HOXB9, HOXC10, HOXC11, HOXC12, HOXC13, HOXC4, HOXC5, HOXC6, HOXC8, HOXC9, HOXD1, HOXD10, HOXD11, HOXD12, HOXD13, HOXD3, HOXD4, HOXD8, HOXD9, HP1BP3, HSF1, HSF2, HSF4, HSF5, ID1, ID2, ID3, ID4, IFI16, IKZF1, IKZF2, IKZF3, IKZF4, IKZF5, INF2, INSM1, INSM2, IQCN, IRF1, IRF2, IRF3, IRF4, IRF5, IRF6, IRF7, IRF8, IRF9, IRX1, IRX2, IRX3, IRX4, IRX5, IRX6, ISL1, ISL2, ISX, JAZF1, JDP2, JRKL, JUN, JUNB, JUND, KAT5, KAT6B, KAT7, KAT8, KCMF1, KIN, KLF1, KLF10, KLF11, KLF12, KLF13, KLF14, KLF15, KLF16, KLF17, KLF2, KLF3, KLF4, KLF5, KLF6, KLF7, KLF8, KLF9, KMT2A, KMT2C, KMT2D, KNTC1, KRABD5, KRTAP5-1, KRTAP5-9, LARP1, LARP1B, LARP4, LARP4B, LARP6, LARP7, LBX1, LBX2, LCOR, LCORL, LEF1, LENG9, LEUTX, LGR4, LHX1, LHX2, LHX3, LHX4, LHX5, LHX6, LHX8, LHX9, LIN28A, LIN28B, LMX1A, LMX1B, LYL1, MACF1, MAEL, MAF, MAFA, MAFB, MAFF, MAFG, MAFK, MATR3, MAX, MAZ, MBD1, MBD2, MBD3, MBD4, MBNL1, MBNL2, MBNL3, MECOM, MECP2, MEF2A, MEF2B, MEF2C, MEF2D, MEIS1, MEIS2, MEIS3, MEOX1, MEOX2, MESP1, MESP2, MET, MGA, MGMT, MIDEAS, MIER1, MIER2, MIER3, MINK1, MIS18BP1, MITF, MIXL1, MKRN1, MKRN2, MKRN3, MKX, MLLT1, MLLT3, MLX, MLXIP, MLXIPL, MNT, MNX1, MRPL28, MRRF, MSC, MSGN1, MST1R, MSX1, MSX2, MTA1, MTA2, MTA3, MTF1, MXD1, MXD3, MXD4, MXI1, MYB, MYBL1, MYBL2, MYC, MYCL, MYCN, MYF5, MYF6, MYNN, MYOD1, MYOG, MYRF, MYSM1, MYT1, MYT1L, MZF1, NANOG, NCOA1, NCOA2, NCOA3, NCOR1, NCOR2, NEUROD1, NEUROD2, NEUROD4, NEUROD6, NEUROG1, NEUROG2, NEUROG3, NFAT5, NFATC1, NFATC2, NFATC3, NFATC4, NFE2, NFE2L1, NFE2L2, NFE2L3, NFIA, NFIB, NFIC, NFIL3, NFIX, NFKB1, NFKB2, NFRKB, NFX1, NFXL1, NFYA, NFYB, NFYC, NHLH1, NHLH2, NKRF, NKX2-1, NKX2-2, NKX2-3, NKX2-4, NKX2-5, NKX2-6, NKX2-8, NKX3-1, NKX3-2, NKX6-1, NKX6-2, NKX6-3, NOBOX, NOC3L, NOC4L, NOTO, NPAS1, NPAS2, NPAS3, NPAS4, NR0B1, NR0B2, NR1D1, NR1D2, NR1H2, NR1H3, NR1H4, NR1I2, NR1I3, NR2C1, NR2C2, NR2E1, NR2E3, NR2F1, NR2F2, NR2F6, NR3C1, NR3C2, NR4A1, NR4A2, NR4A3, NR5A1, NR5A2, NR6A1, NRF1, NRK, NRL, NSD2, NUFIP1, NUP42, OLIG1, OLIG2, OLIG3, ONECUT1, ONECUT2, ONECUT3, OSR1, OSR2, OTOP3, OTP, OTX1, OTX2, OVOL1, OVOL2, PARP12, PATZ1, PAWR, PAX1, PAX2, PAX3, PAX4, PAX5, PAX6, PAX7, PAX8, PAX9, PBRM1, PBX1, PBX2, PBX3, PBX4, PCGF6, PCSK6, PDS5B, PDX1, PGR, PHB2, PHF20, PHF21A, PHOX2A, PHOX2B, PIKFYVE, PITX1, PITX2, PITX3, PKHD1, PKHD1L1, PKNOX1, PKNOX2, PLAG1, PLAGL1, PLAGL2, PLEK, PLEK2, PLEKHA4, PLXNA1, PLXNA2, PLXNA3, PLXNA4, PLXNB1, PLXNB2, PLXNB3, PLXNC1, PLXND1, PMS1, POGK, POGZ, POLE3, POLE4, POLR2L, POU1F1, POU2F1, POU2F2, POU2F3, POU3F1, POU3F2, POU3F4, POU4F1, POU4F2, POU4F3, POU5F1, POU6F1, POU6F2, PPARA, PPARD, PPARG, PPP1R10, PPP1R13L, PPP2R3B, PRB3, PRB4, PRDM1, PRDM10, PRDM12, PRDM13, PRDM14, PRDM15, PRDM16, PRDM2, PRDM4, PRDM5, PRDM6, PRDM7, PRDM8, PRDM9, PREB, PREX2, PRMT3, PROP1, PROX1, PROX2, PRR12, PRR3, PRRX1, PRRX2, PSMD11, PSMD12, PTF1A, RAD51, RAG1, RAPGEF3, RAPGEF4, RAPGEF5, RARA, RARB, RARG, RAX, RAX2, RBAK, RBM10, RBM20, RBM22, RBM26, RBM27, RBM5, RBM6, RBPJ, RBPJL, RBSN, RC3H1, RC3H2, RCOR1, RCOR2, RCOR3, REL, RELA, RELB, RELL2, REPIN1, RERE, REST, RFX1, RFX2, RFX3, RFX4, RFX5, RFX6, RFX7, RFXANK, RGS11, RGS6, RGS7, RGS9, RHOXF1, RHOXF2, RHOXF2B, RIOK2, RLF, RNASE2, RNF113A, RNF113B, RNF114, RNF125, RNF138, RNF166, RNF213, RORA, RORB, RORC, RPA2, RPA4, RREB1, RUNX1, RUNX2, RUNX3, RXRA, RXRB, RXRG, SALL1, SALL2, SALL3, SALL4, SATB1, SATB2, SCAPER, SCML4, SCRT1, SCRT2, SEBOX, SEMA4A, SETBP1, SETDB1, SETDB2, SF3A2, SF3A3, SHOX, SHOX2, SHPRH, SIM1, SIM2, SIX1, SIX2, SIX3, SIX4, SIX5, SIX6, SKI, SKIDA1, SKIL, SKOR1, SLC22A4, SLC2A4RG, SLC30A9, SLC39A10, SLC4A10, SMAD1, SMAD2, SMAD3, SMAD4, SMAD5, SMAD6, SMAD7, SMAD9, SMARCA1, SMARCA5, SMARCC1, SMARCC2, SMARCE1, SNAI1, SNAI2, SNAI3, SNAPC4, SOHLH1, SOHLH2, SORBS2, SOX1, SOX10, SOX11, SOX12, SOX13, SOX14, SOX15, SOX17, SOX18, SOX2, SOX21, SOX3, SOX30, SOX4, SOX5, SOX6, SOX7, SOX8, SOX9, SP1, SP100, SP110, SP140, SP2, SP3, SP4, SP5, SP6, SP7, SP8, SPDEF, SPI1, SPIB, SPIC, SRCAP, SREBF1, SREBF2, SRF, SRY, SSB, SSH1, SSH2, SSH3, SSRP1, ST18, STAT1, STAT2, STAT3, STAT4, STAT5A, STAT5B, STAT6, SUZ12, TADA2A, TAL1, TAL2, TAX1BP1, TBR1, TBX1, TBX10, TBX15, TBX18, TBX19, TBX2, TBX20, TBX21, TBX22, TBX3, TBX4, TBX5, TBX6, TBXT, TCEAL8, TCF12, TCF15, TCF19, TCF20, TCF21, TCF23, TCF24, TCF25, TCF3, TCF4, TCF7, TCF7L1, TCF7L2, TCFL5, TEAD1, TEAD2, TEAD3, TEAD4, TEF, TERB1, TERF1, TERF2, TERF2IP, TFAM, TFAP2A, TFAP2B, TFAP2C, TFAP2D, TFAP2E, TFAP4, TFCP2, TFCP2L1, TFDP1, TFDP2, TFDP3, TFE3, TFEB, TFEC, TGIF1, TGIF2, TGIF2LX, TGIF2LY, THAP1, THAP10, THAP11, THAP12, THAP2, THAP3, THAP4, THAP5, THAP6, THAP7, THAP8, THAP9, THRA, THRB, TIGD2, TIGD3, TIGD4, TIGD5, TIGD6, TIGD7, TIPARP, TLX1, TLX2, TLX3, TOE1, TOX, TOX2, TOX3, TOX4, TP53, TP63, TP73, TPRX1, TRAFD1, TRERF1, TRIM23, TRIM3, TRIM32, TRIT1, TRMT1, TRMT1L, TRPS1, TSC22D1, TSC22D2, TSC22D3, TSC22D4, TSHZ1, TSHZ2, TSHZ3, TTF1, TUB, TUT1, TUT4, TUT7, TWIST1, U2AF1, U2AF1L4, UBE2K, UBP1, UBR4, UBTF, UNCX, UNK, UNKL, USF1, USF2, USF3, USP39, VAX1, VAX2, VDR, VENTX, VEZF1, VPS72, VSX1, VSX2, WDHD1, WIZ, WNT8B, WT1, XBP1, XPA, YBX1, YBX2, YBX3, YEATS2, YEATS4, YOD1, YY1, YY2, ZBED1, ZBED2, ZBED3, ZBED4, ZBP1, ZBTB1, ZBTB10, ZBTB11, ZBTB12, ZBTB14, ZBTB16, ZBTB17, ZBTB18, ZBTB2, ZBTB20, ZBTB21, ZBTB22, ZBTB24, ZBTB25, ZBTB26, ZBTB3, ZBTB32, ZBTB33, ZBTB34, ZBTB35, ZBTB37, ZBTB38, ZBTB39, ZBTB4, ZBTB40, ZBTB41, ZBTB43, ZBTB44, ZBTB45, ZBTB46, ZBTB47, ZBTB48, ZBTB49, ZBTB5, ZBTB6, ZBTB7A, ZBTB7B, ZBTB7C, ZBTB9, ZC3H10, ZC3H11A, ZC3H13, ZC3H14, ZC3H15, ZC3H18, ZC3H3, ZC3H4, ZC3H6, ZC3H7A, ZC3H7B, ZC3H8, ZC3HAV1, ZDHHC11, ZDHHC19, ZEB1, ZEB2, ZFAT, ZFHX2, ZFHX3, ZFHX4, ZFP1, ZFP14, ZFP2, ZFP28, ZFP3, ZFP30, ZFP36, ZFP36L1, ZFP36L2, ZFP37, ZFP41, ZFP42, ZFP57, ZFP62, ZFP64, ZFP69, ZFP69B, ZFP82, ZFP91, ZFP92, ZFPM1, ZFPM2, ZFR, ZFR2, ZFX, ZFY, ZFYVE26, ZGPAT, ZHX1, ZHX2, ZHX3, ZIC1, ZIC2, ZIC3, ZIC4, ZIC5, ZIK1, ZIM2, ZIM3, ZKSCAN1, ZKSCAN2, ZKSCAN3, ZKSCAN4, ZKSCAN5, ZKSCAN7, ZKSCAN8, ZMAT1, ZMAT2, ZMAT3, ZMAT4, ZMAT5, ZNF10, ZNF100, ZNF101, ZNF106, ZNF107, ZNF112, ZNF114, ZNF117, ZNF12, ZNF121, ZNF124, ZNF132, ZNF133, ZNF134, ZNF135, ZNF136, ZNF138, ZNF14, ZNF140, ZNF141, ZNF142, ZNF143, ZNF146, ZNF148, ZNF154, ZNF155, ZNF157, ZNF16, ZNF160, ZNF165, ZNF169, ZNF17, ZNF174, ZNF175, ZNF177, ZNF18, ZNF180, ZNF181, ZNF182, ZNF184, ZNF189, ZNF19, ZNF195, ZNF197, ZNF2, ZNF20, ZNF200, ZNF202, ZNF205, ZNF207, ZNF208, ZNF211, ZNF212, ZNF213, ZNF214, ZNF215, ZNF217, ZNF219, ZNF22, ZNF221, ZNF222, ZNF223, ZNF224, ZNF225, ZNF226, ZNF227, ZNF229, ZNF23, ZNF230, ZNF232, ZNF233, ZNF234, ZNF235, ZNF236, ZNF239, ZNF24, ZNF248, ZNF25, ZNF250, ZNF251, ZNF253, ZNF254, ZNF256, ZNF257, ZNF26, ZNF260, ZNF263, ZNF264, ZNF266, ZNF267, ZNF268, ZNF273, ZNF274, ZNF275, ZNF276, ZNF277, ZNF28, ZNF280A, ZNF280B, ZNF280C, ZNF280D, ZNF281, ZNF282, ZNF283, ZNF284, ZNF285, ZNF286A, ZNF287, ZNF292, ZNF296, ZNF3, ZNF30, ZNF300, ZNF302, ZNF304, ZNF311, ZNF316, ZNF317, ZNF318, ZNF319, ZNF32, ZNF320, ZNF322, ZNF324, ZNF326, ZNF329, ZNF331, ZNF333, ZNF334, ZNF335, ZNF337, ZNF33A, ZNF34, ZNF341, ZNF343, ZNF345, ZNF346, ZNF347, ZNF35, ZNF350, ZNF354A, ZNF354B, ZNF354C, ZNF358, ZNF362, ZNF365, ZNF366, ZNF367, ZNF37A, ZNF382, ZNF383, ZNF384, ZNF385A, ZNF385B, ZNF385C, ZNF385D, ZNF391, ZNF394, ZNF395, ZNF396, ZNF398, ZNF404, ZNF407, ZNF408, ZNF41, ZNF410, ZNF414, ZNF415, ZNF416, ZNF417, ZNF418, ZNF419, ZNF420, ZNF423, ZNF425, ZNF426, ZNF428, ZNF429, ZNF43, ZNF430, ZNF431, ZNF432, ZNF433, ZNF436, ZNF438, ZNF439, ZNF44, ZNF440, ZNF441, ZNF442, ZNF443, ZNF444, ZNF445, ZNF446, ZNF449, ZNF45, ZNF451, ZNF454, ZNF460, ZNF461, ZNF462, ZNF467, ZNF468, ZNF470, ZNF471, ZNF473, ZNF474, ZNF479, ZNF48, ZNF480, ZNF483, ZNF484, ZNF485, ZNF486, ZNF488, ZNF490, ZNF491, ZNF493, ZNF496, ZNF497, ZNF500, ZNF501, ZNF502, ZNF503, ZNF506, ZNF507, ZNF510, ZNF511, ZNF512, ZNF512B, ZNF513, ZNF514, ZNF516, ZNF517, ZNF518A, ZNF518B, ZNF519, ZNF521, ZNF524, ZNF526, ZNF527, ZNF528, ZNF529, ZNF530, ZNF532, ZNF536, ZNF540, ZNF541, ZNF543, ZNF544, ZNF546, ZNF547, ZNF548, ZNF549, ZNF550, ZNF551, ZNF552, ZNF554, ZNF555, ZNF556, ZNF557, ZNF558, ZNF559, ZNF560, ZNF561, ZNF562, ZNF563, ZNF564, ZNF565, ZNF566, ZNF567, ZNF568, ZNF569, ZNF57, ZNF570, ZNF571, ZNF572, ZNF573, ZNF574, ZNF575, ZNF576, ZNF577, ZNF578, ZNF579, ZNF580, ZNF581, ZNF582, ZNF583, ZNF584, ZNF585A, ZNF585B, ZNF586, ZNF587, ZNF589, ZNF592, ZNF593, ZNF594, ZNF595, ZNF596, ZNF597, ZNF598, ZNF599, ZNF600, ZNF605, ZNF606, ZNF607, ZNF608, ZNF609, ZNF610, ZNF611, ZNF613, ZNF615, ZNF616, ZNF618, ZNF619, ZNF620, ZNF621, ZNF622, ZNF623, ZNF624, ZNF625, ZNF626, ZNF627, ZNF628, ZNF629, ZNF638, ZNF639, ZNF641, ZNF644, ZNF646, ZNF648, ZNF649, ZNF652, ZNF653, ZNF654, ZNF655, ZNF658, ZNF660, ZNF662, ZNF664, ZNF665, ZNF667, ZNF668, ZNF669, ZNF670, ZNF671, ZNF672, ZNF674, ZNF675, ZNF676, ZNF677, ZNF678, ZNF679, ZNF680, ZNF681, ZNF682, ZNF683, ZNF684, ZNF687, ZNF688, ZNF689, ZNF69, ZNF691, ZNF692, ZNF695, ZNF696, ZNF697, ZNF699, ZNF7, ZNF70, ZNF700, ZNF701, ZNF703, ZNF704, ZNF705A, ZNF705D, ZNF706, ZNF707, ZNF708, ZNF709, ZNF71, ZNF710, ZNF711, ZNF713, ZNF714, ZNF716, ZNF717, ZNF718, ZNF721, ZNF74, ZNF740, ZNF746, ZNF747, ZNF749, ZNF750, ZNF75A, ZNF75D, ZNF76, ZNF761, ZNF763, ZNF764, ZNF765, ZNF766, ZNF768, ZNF77, ZNF770, ZNF771, ZNF772, ZNF773, ZNF774, ZNF775, ZNF776, ZNF777, ZNF778, ZNF780A, ZNF780B, ZNF782, ZNF783, ZNF784, ZNF786, ZNF787, ZNF789, ZNF79, ZNF790, ZNF791, ZNF792, ZNF793, ZNF799, ZNF8, ZNF80, ZNF800, ZNF804A, ZNF804B, ZNF805, ZNF808, ZNF81, ZNF821, ZNF823, ZNF827, ZNF829, ZNF83, ZNF830, ZNF831, ZNF835, ZNF836, ZNF837, ZNF839, ZNF84, ZNF841, ZNF843, ZNF845, ZNF846, ZNF85, ZNF875, ZNF90, ZNF91, ZNF92, ZNF93, ZNF98, ZNF99, ZNFX1, ZRSR2, ZSCAN1, ZSCAN10, ZSCAN12, ZSCAN16, ZSCAN18, ZSCAN2, ZSCAN20, ZSCAN21, ZSCAN22, ZSCAN23, ZSCAN25, ZSCAN26, ZSCAN29, ZSCAN31, ZSCAN32, ZSCAN4, ZSCAN5A, ZSCAN5B, ZSCAN9, ZUP1, ZXDA, ZXDB, ZXDC, ZZZ3

Column: mmc10.xlsx-Sheet1-Supplemental_Table_9_Combined_significant_genes_from_UKB_collapsing_coding_burden_analyses_Related_to_Figure_4
Caption: identified 11 genes with LDL-C burden at a 10% FDR (Figures 4A and S4A; **Tables S9**)  Table S9. Combined significant genes from UKB collapsing coding burden analyses, related to Figure 4
Genes (100): A1CF, ABCA1, ABCA6, ABCG5, ABCG8, ABO, ACOD1, ACVR1, ADAD1, ADCK5, AGXT, AHNAK, ALB, ANGPTL3, APOB, APOC3, APOE, ARR3, ASCC2, ASGR1, ASXL1, BRD2, BSN, CACNA1B, CD36, CETP, DDX19A, DENND4A, DENND4C, ECHDC2, EPHA2, EVI5, EXPH5, FGB, FNDC1, FOCAD, FOXA3, G6PC1, GABPB1, GAS6, GCC2, GCK, GIGYF1, H2AZ1, HAL, HBB, HMGCR, HNF1A, IGF2R, INSR, JAK2, KIAA1328, LDLR, LMO7, MACROD2, MIXL1, MUC4, MYLIP, NEB, NECTIN2, NPC1L1, NR1H4, OTX2, P3H4, PALLD, PCSK9, PLA2G12A, PMFBP1, PREB, PSG7, PTPN21, RABIF, RFX8, RRBP1, RUFY4, SEC24C, SETD1A, SH2B3, SHISAL2B, SLC33A1, SLC35A2, SLC4A1, SLC5A2, SNAPC4, SOX15, SPAG5, SPRR2F, SRSF2, STAB1, SYPL2, TET2, TEX38, TIMD4, TNFSF11, TOR2A, USH1C, WDR72, ZEB1, ZNF229, ZNF287

Column: mmc7.xlsx-Sheet1-Supplemental_Table_6_Small_molecule_CRISPR-KO_screen_MAGeCK_LFC_values_Related_to_Figure_3; mmc21.xlsx-Sheet1-Unnamed_2
Caption: decreasing LDL-C uptake in cells treated with the EIF4A1 inhibitor Rocaglamide A (Figure 3E; **Table S6**)  Table S6. Small-molecule CRISPR-KO screen MAGeCK LFC values, related to Figure 3
Genes (483): ABCA1, ABCG5, ACAD11, ACAT2, ACTR3, ADAP1, ADNP, AGBL2, AGPAT4, AKAP9, ALG2, AP1G1, AP2M1, AP5Z1, APOE, ARCN1, ARFRP1, ARID1A, ARID3A, ARID4B, ARPC4, ARPC5L, ATF4, ATG4D, ATP11A, ATP13A1, ATP6V1G2, AXIN1, B3GNT2, B4GALT2, BACH1, BAG6, BARX1, BCAT2, BCL6, BCL9L, BPTF, BRD2, CAB39, CABIN1, CAMKK2, CAPZA1, CARM1, CASR, CBX2, CCDC22, CCDC43, CCDC93, CCHCR1, CCNI2, CCS, CCT6B, CDH1, CDIPT, CDK5RAP3, CEBPA, CERS6, CFAP298, CHAF1B, CHD2, CHD7, CHP1, CHRND, CITED2, CLEC3B, CNN1, CNOT3, CNPY3, COA6, COPS2, COPS3, COPS4, COX5A, CPSF4, CPSF7, CREG2, CSDE1, CSK, CSNK1A1, CTCF, CTNNBIP1, CTU2, CUL5, CUL7, CYB5D1, CYC1, CYP2C18, DAGLA, DCPS, DDX28, DEF6, DENND4C, DMPK, DMRTA2, DMTF1, DNAH1, DNAH17, DNAJB14, DNAJC5G, DNLZ, DPAGT1, DR1, DRAP1, DYNLL1, EBP, EEF1D, EGFR, EGLN2, EHD2, EIF3G, EIF4A1, EIF5A, ELF4, ELOF1, EML2, EMP3, EPB41, EPHA2, ETV4, EWSR1, EXOC1, EXOC2, EXOC3, EXOC7, EXOC8, FADS2, FAM110D, FAM20A, FARSA, FARSB, FBXL8, FLAD1, FNDC3B, FNTB, FOSL1, FOXB1, FRY, FRYL, GAGE1, GAGE12B, GAPDH, GARIN3, GCOM1, GDI2, GET1, GET4, GID4, GMEB1, GMPPB, GNAT2, GOSR2, GPAA1, GPAT4, GPBP1L1, GPN1, GPN2, GPN3, GPR4, GPS2, GRB2, GTF2A2, GTF2E2, GTF2F2, GTF2H3, GTF3A, H1-0, H2BC12, H2BC9, H3C7, HAPLN4, HARBI1, HAVCR1, HERPUD2, HGFAC, HHEX, HNF1A, HNF4A, HNRNPU, HOXC6, HOXD13, HTRA1, HYOU1, IBA57, ICAM3, IGF2R, INSIG2, INTS1, INTS12, IQCF1, IQCN, IREB2, IRF2BP2, IRF9, IRS4, ITGA2, ITIH1, KAT7, KAT8, KDM3B, KDM6A, KLF6, KLHDC3, KMT2A, KMT2D, LAS1L, LDLR, LIN52, LRPAP1, LRPPRC, LRRC8A, LSM12, LSS, LYL1, MARVELD3, MATCAP2, MAU2, MBNL1, MBOAT7, MBTPS1, MBTPS2, MCCC2, MCM3, MCM5, MDH1, MED20, MED26, MEIKIN, MESD, MGAT1, MID1, MIER3, MLLT1, MLXIPL, MPDU1, MROH2A, MRPL11, MRPL33, MSI2, MSTO1, MTA2, MTF1, MYBBP1A, MYLIP, MYNN, NAA38, NCOA3, NDUFS3, NFYA, NFYC, NR1H3, NR5A1, NRBP1, NSA2, NUDC, OLR1, ONECUT1, OR13C2, OR52B2, OSGIN1, OST4, OTX1, OTX2, PACRGL, PARP3, PAX9, PBRM1, PDCD10, PDE1A, PDGFA, PET117, PEX6, PFDN2, PGAP3, PGM1, PHB2, PHF20, PHF23, PIAS1, PIGS, PIK3C3, PIKFYVE, PKLR, PMFBP1, POC5, POLE3, POLR2L, POLR3H, POMGNT2, PPCDC, PPIC, PPIL2, PPP1R10, PRDM10, PREB, PRMT1, PROX1, PRR3, PSMD12, PXK, RAB10, RAB20, RABIF, RACK1, RALGAPA2, RALGAPB, RAP1GAP, RBM10, RBM14, RBM22, RC3H1, RDH14, RETREG3, RFX1, RFX7, RFX8, RHOB, RIC1, RIPOR1, RNF113A, RPP14, RPS25, RPS6, RPS9, RPUSD4, RRBP1, RSRP1, RTEL1, RXRB, SALL2, SCAF4, SCAMP2, SCAP, SCARB1, SCX, SETD1A, SETDB1, SGF29, SIRT5, SIX4, SIX5, SIX6, SLC25A40, SLC29A2, SLC35F5, SLC39A7, SLC4A1AP, SMAD7, SMARCA1, SMARCA4, SMARCA5, SMARCC1, SMARCE1, SNAPC4, SNX19, SOD1, SOX12, SP5, SPAG7, SPDEF, SPI1, SPPL3, SQLE, SRCAP, SREBF2, SRGAP2, ST3GAL4, STAM, STK11, STK40, STRAP, STT3A, STX4, SUMO2, SURF1, SURF4, SUSD5, SYTL3, TADA2A, TAF10, TAF2, TAF8, TAOK1, TEF, TEFM, TEN1, TFDP1, TFE3, TFRC, TGIF1, THOP1, TIGD5, TIPARP, TM4SF5, TMED2, TMEM138, TMEM161A, TMEM214, TMEM253, TMEM258, TMEM50A, TMEM88, TNFRSF4, TNFRSF8, TOP1, TP53, TRAPPC1, TRAPPC2L, TREM1, TRIM38, TRPM4, TSPYL4, TUT1, U2AF1, UBA2, UBR2, UGT1A9, UQCC1, USF1, USF2, USO1, USP17L2, USP22, USP24, USP39, UVRAG, UXT, VEZF1, VHL, VMA22, VOPP1, VPS29, VPS35L, VPS72, WDHD1, WDR18, WDR7, WDR82, WFDC1, WRAP53, WWP1, XBP1, YBX2, YJEFN3, YKT6, YTHDC1, YY1, ZBTB11, ZBTB17, ZBTB2, ZBTB35, ZC3H11A, ZC3H13, ZC3H18, ZC3H4, ZFP36L1, ZFP36L2, ZFP69, ZFPM1, ZIM2, ZKSCAN8, ZMAT5, ZNF146, ZNF157, ZNF177, ZNF207, ZNF217, ZNF219, ZNF233, ZNF236, ZNF281, ZNF3, ZNF300, ZNF394, ZNF410, ZNF468, ZNF484, ZNF506, ZNF512B, ZNF626, ZNF652, ZNF830, ZNF860, ZNF99

Column: mmc4.xlsx-Sheet1-Unnamed_2; mmc5.xlsx-data-Supplemental_Table_4_MAGeCK_analysis_of_CRISPRa_screens_Related_to_Figure_2
Caption: CRISPRa, with on-target gRNAs inducing significantly higher reporter activity than control gRNAs (Figure 2B; **Table S3**)  Table S3. COP reporter cDNA and gDNA and LDL-C uptake sorted population gRNA counts, related to Figure 2
Genes (199): ABCA1, ABCG5, ACAD11, ACAT2, ALG2, AP2M1, ARCN1, ARFRP1, ARID1A, ARID4B, ATP11A, ATP6V1G2, BACH1, BCL6, BPTF, CAB39, CAPZA1, CARM1, CCDC22, CCDC93, CDIPT, CEBPA, CERS6, CFAP298, CHD7, CHP1, CITED2, CNOT3, COPS2, COPS3, COPS4, COX5A, CPSF4, CPSF7, CSDE1, CSK, CSNK1A1, CTNNBIP1, CUL7, CYC1, DCPS, DDX28, DENND4C, DMRTA2, DNLZ, DPAGT1, DR1, DRAP1, DYNLL1, EGLN2, EIF3G, EIF4A1, ELOF1, EPHA2, ETV4, EXOC3, EXOC8, FADS2, FARSA, FARSB, FNDC3B, GAGE12B, GDI2, GMPPB, GOSR2, GPAT4, GPBP1L1, GPN1, GPN2, GPS2, GRB2, HGFAC, HHEX, HNF1A, HNF4A, HNRNPU, HYOU1, IGF2R, INSIG2, INTS1, IQCF1, IREB2, IRF2BP2, IRF9, KDM3B, KLF6, LDLR, LRPPRC, LSS, MBOAT7, MBTPS1, MBTPS2, MCM3, MLXIPL, MPDU1, MRPL11, MRPL33, MTF1, MYBBP1A, MYLIP, NFYC, NR5A1, NUDC, ONECUT1, OR52B2, OST4, OTX1, OTX2, PDCD10, PET117, PEX6, PFDN2, PGAP3, PHB2, PIK3C3, PIKFYVE, POLE3, POLR2L, POLR3H, PPIL2, PRDM10, PREB, PRMT1, PROX1, RAB10, RABIF, RACK1, RALGAPA2, RALGAPB, RBM14, RBM22, RFX1, RFX7, RHOB, RNF113A, RPS6, RPUSD4, RRBP1, RXRB, SCAP, SCARB1, SETDB1, SIX4, SLC39A7, SMAD7, SMARCA4, SMARCA5, SMARCC1, SNAPC4, SOD1, SOX12, SPDEF, SQLE, SREBF2, STK11, STK40, STT3A, SUMO2, SURF1, SUSD5, TAF2, TAF8, TAOK1, TEFM, TFRC, TGIF1, TMED2, TMEM253, TNFRSF4, TOP1, TP53, TRAPPC1, TUT1, UQCC1, USO1, USP22, USP39, UVRAG, UXT, VHL, VMA22, VPS72, WDR18, WDR82, YKT6, YTHDC1, YY1, ZC3H11A, ZC3H13, ZC3H18, ZC3H4, ZFP36L1, ZFPM1, ZNF217, ZNF219, ZNF3, ZNF394, ZNF652, ZNF830
